Paper: PMC13244653
Gene lists read by software from the paper's tables and supplementary files (Rummagene). Names were converted to human gene symbols, whatever the organism studied; row order is not kept.

Column: v1.xml-Table_3-Inflammatory_Marker1
Genes (9): CCL17 CCL2 CRP IL10 IL2 IL4 IL5 IL6 VEGFD
